Source: Rummagene, which extracts columns of genes from supplementary tables. Genes are given as human symbols even where the study used another organism, and not in the table's order.

Genes (16): GC, DDX4, REC8, WT1, NANOG, PIWIL2, SRY, POU5F1, NT5E, THY1, DMC1, DAZL, MSC, DPPA3, STRA8, AR
Column: 1984-3143-ar-22-4-e20240094.nxml-Table_1-Gene

Genes (12): POU5F1, DPPA3, THY1, SRY, REC8, DMC1, PIWIL2, DDX4, NT5E, NANOG, STRA8, DAZL
Column: 1984-3143-ar-22-4-e20240094.nxml-Table_2-Marker

Paper: PMC12533362
